Paper: PMC8366081
Source: Rummagene, which extracts columns of genes from supplementary tables. Genes are given as human symbols even where the study used another organism, and not in the table's order.

Column: CAM4-10-5629-s003.docx-0-Gene
Caption: manufacturer to reliably detect mutations in RNA at the hotspots outlined in Supporting Information **S3**  Supplementary Material  Click here for additional data file
Genes (17): ABL1, ALK, BCL2, BIRC3, CCND1, CEBPA, CREBBP, CRLF2, ETV6, IKZF3, JAK2, NOTCH1, PAX5, PDGFRA, PML, RARA, TYK2
